Paper: PMC7601281
Source: Rummagene, which extracts columns of genes from supplementary tables. Genes are given as human symbols even where the study used another organism, and not in the table's order.

Column: biomedicines-08-00404.nxml--Gene_Coding_Sequence_Protein_Change
Genes (13): ACD ATM BRCA1 BRCA2 CDKN2A CHEK2 NBN OCA2 POT1 RB1 SLC45A2 TINF2 TYR
